Source: Rummagene, which extracts columns of genes from supplementary tables. Genes are given as human symbols even where the study used another organism, and not in the table's order.

Genes (592): AAAS, AARS2, ABCD1, ABHD17B, ABHD4, ABRACL, ACADS, ACSBG2, ACTA1, ACTL6B, ACTN1, ADCY5, ADGRE2, ADO, AFDN, AGR3, AGXT, AHCY, AHCYL2, AJM1, AKR1A1, AKR1D1, ALX3, AMN, ANKHD1, ANKLE2, ANKRD33B, ANKRD37, ANO10, APAF1, APOBEC3D, APOBEC4, ARAP1, ARC, ARHGEF1, ARHGEF15, ARHGEF26, ARSH, ARSJ, ASMT, ASXL2, ATG2B, ATP2A1, ATP6V1A, ATP6V1B2, AUH, BAG6, BCAN, BCL9L, BMX, BPIFA1, BPNT1, BRIX1, BUD23, C19orf12, C1orf159, C2orf72, C3, C6, C8orf48, CABP4, CALML5, CALU, CAPZA2, CASKIN1, CCDC112, CCDC120, CCDC74B, CCDC81, CCL25, CCL4, CCSAP, CD2, CD40, CD9, CDC42EP5, CDCP2, CDK1, CDKL2, CDKN1C, CEACAM19, CENPI, CENPS-CORT, CENPU, CENPX, CEP120, CEP131, CEP250, CEP76, CERS6, CFAP206, CFD, CFHR5, CGAS, CGREF1, CHD1L, CHI3L2, CHRNA4, CHRNA5, CHUK, CKAP2L, CKS1B, CLASP2, CLCA1, CLEC2B, CLXN, CMTR1, CNGB3, CNTF, CNTLN, CNTN2, COG1, COIL, COL13A1, COL19A1, COL24A1, COL4A1, COL9A1, COPS8, COX7A2L, CPNE6, CPXM2, CRAMP1, CSNK1D, CTDSP2, CTDSPL, CX3CL1, CYP2E1, DACT1, DAZL, DDAH1, DDX5, DENND6B, DHX30, DIRAS1, DIS3, DLEC1, DMBT1, DNAAF19, DNAH12, DNAJA2, DNAJC3, DNASE1L3, DNASE2B, DNM1, DOT1L, DRC8, DUSP15, DUSP16, DYNC1I1, EBF1, ECH1, ECT2L, EIF1AD, EIF1B, EIF4EBP1, EIF4EBP3, EIF4G2, EIF5A, EIPR1, ELMO1, ENTR1, EPM2A, EPN2, EPS8L3, ERC2, ERG, ERICH3, ERVMER34-1, ETFRF1, ETNK2, ETV6, EVL, EXOC1, F2RL2, FAM167A, FAM199X, FAM234A, FAR1, FARP2, FBXO21, FCAR, FEN1, FEZ2, FEZF1, FFAR1, FHOD3, FMNL2, FN3KRP, FOXD3, FOXQ1, FRG2C, FRMD7, FUBP1, FZR1, GABRD, GABRQ, GALNS, GAS2L2, GAS6, GBA1, GCNA, GDAP1L1, GMPS, GNB1L, GPBP1, GPIHBP1, GPN1, GPR152, GPS2, GSKIP, GTSE1, GUCA1B, GUCY2C, HCST, HELLS, HEYL, HHIPL1, HIPK1, HIPK2, HJV, HLA-DPA1, HOXB1, HOXC5, HP1BP3, HSPE1, HTR2B, HTR6, ICAM5, ICE1, ICOSLG, IDH2, IDNK, IFT54, ILF2, INHBA, INPP4A, INSRR, INTU, IPCEF1, IQCK, IQCN, ITGB3, ITPKA, IVD, JMJD4, JMJD7, JRKL, KARS1, KCNA3, KCNJ11, KCNQ4, KCTD8, KDELR1, KDM4B, KGD4, KHNYN, KIF12, KIF23, KIF6, KLK14, KLK6, KMT2D, KRT7, KRTAP5-9, KY, LAMB1, LAMP5, LANCL1, LETM1, LGI3, LHFPL5, LHX6, LIN7C, LMAN2, LMBR1L, LNPK, LRP12, LRRC42, LRRC4B, LRRC56, LRRC75B, LY75, MACF1, MAGEA6, MAP3K3, MAPKAPK3, MATN4, MCCD1, MCMDC2, MDM4, MED11, MED31, MEIG1, METAP1D, METTL23, MFAP2, MIF, MIS12, MLLT1, MLST8, MNAT1, MOB1B, MOCS3, MOGAT2, MOSMO, MOV10L1, MPPED2, MROH1, MRPL12, MRPL15, MRPL19, MRPL22, MRPL34, MRPL49, MRPL52, MRPS17, MRPS18B, MRPS7, MTCL3, MTFR1L, MTMR7, MTNAP1, MTRFR, MYBPC3, MYEOV, MYLK, MYO9A, MYOF, MYSM1, NAIP, NBAS, NBPF20, NCAN, NCOR2, NDUFA12, NDUFS6, NEXN, NFKB2, NGFR, NGRN, NHSL2, NKAIN1, NOC4L, NOM1, NPC1L1, NRXN3, NSFL1C, NSMAF, NSMCE4A, NTF3, NUBP1, NUP155, NXPE2, NXPH1, ODC1, OGG1, OR2A7, OSBPL3, P2RY10, P4HA2, PABPN1, PACSIN1, PAF1, PAFAH1B2, PALM3, PANO1, PAQR6, PCDH17, PCYOX1L, PEX7, PGF, PHB1, PHF7, PIGS, PIK3R1, PIP5K1A, PITPNB, PIWIL2, PLA2G12B, PLA2G2A, PLEKHA5, PLEKHH2, PLEKHM2, PLEKHN1, PLXNA2, PNPLA6, POF1B, POLR1A, POU2F1, PPFIA3, PPP2R2A, PPP2R5A, PRICKLE4, PRKAG3, PRKD3, PRMT3, PRMT8, PROSER3, PRR15L, PSD3, PTGDR, PTGER4, PTGES3L-AARSD1, PTGFR, RAB11FIP5, RAB39B, RABGGTB, RANBP3, RAPSN, RARB, RASD1, RASGEF1A, RBM42, RBP2, RCN3, REDIC1, REEP1, RGPD3, RGS10, RHPN1, RIMKLA, RIPPLY1, RMI1, RNF10, RNF121, RNF145, RNF225, RNF6, RNF8, RNFT2, RPL10, RRP12, RTL8C, RXFP3, SAMTOR, SCYL2, SDR9C7, SEM1, SENP7, SERF1A, SERPINA3, SESTD1, SETD1B, SETD2, SETMAR, SGCE, SHARPIN, SHE, SIDT1, SIX1, SLC10A1, SLC10A7, SLC15A5, SLC17A9, SLC19A3, SLC22A17, SLC25A15, SLC25A46, SLC27A4, SLC2A7, SLC43A2, SLC5A12, SLC5A2, SLC6A15, SLC6A9, SLC7A3, SLIT2, SMCO1, SNAP25, SNTG2, SNW1, SNX10, SPAG6, SPATA12, SPATA31H1, SPATA6, SPDYA, SPG7, SPOCK2, SPRY3, SRPRB, SSBP2, ST20-MTHFS, STAMBP, STARD5, STC2, STX2, SULT1B1, SURF4, SYCE2, SYDE2, SYS1, SYT15, TAFA1, TANC1, TAPBPL, TAS2R43, TCOF1, TEC, TEX101, THG1L, TIGD2, TIMELESS, TIMM23, TMC3, TMC4, TMEM108, TMEM160, TMEM179B, TMEM184B, TMEM192, TMEM240, TMEM259, TMEM266, TMEM38A, TMEM97, TMPRSS2, TMPRSS9, TMX1, TNFAIP2, TNFRSF11A, TNFSF9, TNRC6C, TPMT, TRABD2A, TRIM54, TRIM59, TRPT1, TSPAN15, TSPAN5, TSPYL6, TSR2, TTF2, TTLL7, TUBGCP5, TXLNA, TYSND1, UBE2G2, UBE2R2, UBE2U, UBE2V1, UBQLN2, UBQLNL, UNC5CL, UNC5D, UQCRQ, USP12, USP16, USP40, UST, UTP15, VAMP1, VASP, VAV3, VGLL3, VIT, VPS41, VPS50, VWA7, VWC2, WAC, WNK2, XAGE3, XRRA1, YAE1, ZBTB7B, ZBTB7C, ZC4H2, ZDBF2, ZIC1, ZIC5, ZNF143, ZNF212, ZNF213, ZNF264, ZNF274, ZNF319, ZNF350, ZNF404, ZNF443, ZNF468, ZNF512B, ZNF518A, ZNF534, ZNF607, ZNF675, ZNF684, ZNF70, ZNF765, ZNF777, ZNF862
Column: 12672_2025_2395_MOESM3_ESM.xlsx-Selected_Features_Genes-Healthy_stage_I

Genes (39): APOBEC3D, ARHGEF26, BUD23, C6, C8orf48, CKAP2L, CNTLN, COL4A1, COL9A1, DENND6B, DNAJC3, EBF1, FOXQ1, GTSE1, ITGB3, KHNYN, MAPKAPK3, MOGAT2, MRPL19, MRPL22, MRPS17, MTMR7, NCAN, OGG1, PANO1, PIP5K1A, PLEKHN1, PRICKLE4, PRMT3, PTGDR, RABGGTB, RNF10, RPL10, SETD1B, SULT1B1, TMEM192, VASP, VAV3, ZBTB7C
Column: 12672_2025_2395_MOESM3_ESM.xlsx-Selected_Features_Genes-Unnamed_1

Genes (664): A2ML1, ABCF2, ABCF3, ACAD9, ACE2, ACTN4, ACTRT3, ADAMTS16, ADAP1, ADAR, ADAT2, ADGRG6, ADNP, ADNP2, ADPRH, AGO2, AGPAT3, AHSG, AK6, AKAP13, AKAP5, AKIP1, AKR1B15, ALG10, ALKAL1, ANKUB1, AP3S2, APELA, API5, APLF, APOA5, ARAP3, ARG2, ARHGAP30, ARHGEF3, ARK2N, ARL3, ARPC3, ARRDC1, ATP5MC2, ATP9B, AXDND1, BAALC, BCL2L2, BCL7B, BIN2, BIN3, BIRC2, BLTP3B, BMP2K, BPIFB6, BRD4, BTBD17, BTBD8, BTNL8, C10orf105, C19orf44, C1QTNF3, C6, C6orf118, C8orf34, C9orf43, CAMSAP1, CAPN2, CAVIN4, CBLN4, CBX2, CCDC124, CCDC125, CCDC28A, CCDC30, CCDC8, CCDC89, CCK, CCKBR, CCN2, CCND2, CCNE1, CCNL1, CD200, CD300LF, CD320, CDC42EP1, CDC42EP4, CDC50B, CDIPT, CDK2AP1, CDKL1, CDKN1C, CDPF1, CEBPB, CEP135, CEP15, CEP44, CEP85L, CFAP410, CFHR3, CHD2, CHRAC1, CHRM1, CHST12, CKMT1B, CKS2, CLC, CLCN7, CLPB, CLTRN, CLUL1, CMBL, CMTM5, CMTM7, CNOT12, CNOT9, CNPPD1, CNPY2, COL14A1, COL27A1, COPS2, COPZ2, COX6B2, CPNE5, CPT1C, CRNN, CRTAC1, CRYGS, CSNK1G1, CSTF3, CT45A1, CTAGE8, CUL4B, CYP21A2, CYP2A13, CYP2C18, CYP39A1, CYP4F22, CYREN, CYSTM1, DCUN1D1, DDHD1, DDX20, DDX27, DHFR2, DHRS9, DHX33, DHX57, DLL3, DLST, DMRT2, DNAAF8, DNAH10, DNAH14, DNAJC18, DPPA5, DRICH1, DUSP23, DYNLT3, ECT2L, EDF1, EFCC1, EFS, EIF2B1, EIF2B4, EIF5A2, ELAPOR2, ELF5, ELK3, EMX1, ENO1, ENTREP2, ERICH1, ETV4, FAHD1, FAIM, FAM168B, FAM209B, FAM20A, FAM217A, FAM234A, FAM47E, FBXO48, FCER1G, FCGR2A, FER1L5, FER1L6, FGF19, FGF3, FHAD1, FHL1, FLVCR2, FMO2, FNDC10, FNDC4, FOS, FOXI3, FOXN2, FRAT1, FRAT2, FTO, FTSJ3, FUT7, FXYD3, FZD7, GADL1, GALNT7, GAPT, GARIN5A, GAST, GATAD2A, GBE1, GDPD2, GHRL, GIMAP1, GJB5, GLS, GMDS, GNB2, GNG10, GNL2, GOLGA6L4, GOLGA7, GPN2, GPR85, GPRASP3, GPRC5D, GPX1, GPX7, GRM5, GRPEL1, GSDMA, GTF2I, GUF1, GZMH, H1-0, H2BC5, H4C9, HACL1, HBA2, HCCS, HEBP2, HID1, HMGN5, HORMAD1, HRH1, HRK, HSPA13, HSPB2, IDH3G, IDI2, IFFO1, IFI30, IFT25, IK, IMPG2, INMT, INTS3, IRF7, IRS1, ISX, ITGB7, ITGB8, JAG1, JOSD2, JPH4, JPT1, KAT7, KATNB1, KCNIP2, KCNJ1, KCNJ4, KCNN2, KCNN3, KCNQ5, KCTD21, KDM3B, KDM5D, KHSRP, KLF3, KLHDC7A, KPNA1, KRT8, LASP1, LCORL, LDAH, LDLRAD3, LENG8, LEP, LGALS2, LILRB5, LOC102724197, LPIN2, LRATD2, LRIF1, LRP3, LRPAP1, LRRC37A3, LRRC57, LRRC75B, LRRCC1, LRRN4CL, LRTOMT, MAG, MAGI1, MAMLD1, MANSC4, MAP1LC3A, MAP1LC3C, MAP1S, MAP6, MAP6D1, MAP7, MARCO, MARS2, MARVELD2, MB21D2, MCRIP1, MDH1, MEGF6, MEIS1, MEN1, METRNL, MGAT4C, MKNK1, MKRN2, MRGPRF, MRPL38, MRPL58, MRPS5, MRTFB, MS4A2, MSANTD3-TMEFF1, MSH2, MSRB3, MT1A, MTCH2, MTMR1, MTX3, MYL6B, MYO9B, MYRIP, NAV1, NBAS, NCKAP5, NCKIPSD, NDUFAF6, NDUFB1, NDUFV3, NET1, NEURL4, NFYA, NHERF4, NKAP, NKG7, NKPD1, NKX2-8, NLRP9, NME2, NME3, NMI, NOM1, NOTCH1, NPC1, NPC2, NPM3, NR2C2, NSL1, NT5C1A, NT5C3B, NTMT1, NTRK3, NUAK2, NUDT12, NUP214, NUS1, NWD1, NXPE1, NXT1, OCLN, OLFM1, OPRD1, OR13A1, OR7D2, ORC3, OSER1, OSGIN1, OXA1L, OXTR, P3H2, PACRGL, PADI1, PAF1, PALM, PALM2AKAP2, PARD6G, PAXX, PCARE, PCDHA2, PCYT2, PDAP1, PDCD2, PDK4, PDXP, PELI3, PF4V1, PFN2, PGF, PHF14, PHOSPHO1, PHRF1, PIGH, PIK3IP1, PLAC1, PLEKHA3, PLEKHF2, PLK2, PLOD1, PM20D1, PNRC2, POLB, POLE2, POLR1A, POLR2C, POLR2K, POLR3G, POMK, PPIG, PPP1R3B, PPP1R3F, PPP2R5A, PPP2R5C, PPRC1, PRAP1, PRPF6, PRPF8, PRR16, PRSS22, PRSS56, PTDSS1, PTF1A, PTGER3, PTN, PTPN3, PTPRO, PTTG1, PYGO1, PYY, QSOX1, RAB22A, RAB23, RAB27A, RAB3IL1, RAB41, RAB43, RAB7A, RABIF, RAD51, RAD51C, RAET1E, RARS1, REG1B, RFFL, RFLNB, RFX4, RGPD3, RGS17, RHNO1, RHOXF2B, RIC1, RINT1, RIOK2, RIOX1, RIPK3, RNASE7, RNF135, RNF31, RNF32, ROPN1L, RPL10A, RPL34, RPP25L, RPS13, RPS15, RRAGA, RTEL1, RTL6, RTL8B, RUSC2, SAR1A, SCAPER, SCN2B, SDHD, SEC24D, SELENBP1, SELENOI, SEMA3D, SEMA4A, SEMA4C, SENP6, SEZ6L, SFXN1, SH3GLB1, SH3KBP1, SHANK2, SKI, SKIDA1, SLAMF9, SLC17A8, SLC19A1, SLC23A2, SLC24A3, SLC25A2, SLC25A23, SLC25A33, SLC26A1, SLC2A14, SLC39A3, SLC39A4, SLC3A2, SLC52A3, SLC6A12, SLC6A8, SLC7A6OS, SLITRK4, SLMAP, SMAGP, SMARCAL1, SMOC1, SMTNL2, SNUPN, SNX1, SNX29, SNX32, SNX4, SORCS1, SOS2, SOX18, SPANXB1, SPAST, SPATA20, SPINK2, SPPL3, SPRR2D, SPTBN4, SREK1, SRF, SRP54, SRSF4, SS18, SSX2IP, SSX3, ST3GAL1, STAG2, STK36, STPG2, STRBP, STRN4, STX2, STYX, SUCO, SUPT5H, SYCE1L, SYNJ2BP, SYT15, SYT4, SYTL5, TAF7, TAF8, TAGLN3, TASP1, TBL3, TBX1, TCERG1L, TCF12, TCHP, TCTA, TDO2, TDRD5, TENT2, TEX19, TFF3, THSD7A, THSD7B, THUMPD1, THUMPD3, TIMM13, TINAGL1, TLR4, TLX2, TM2D3, TM4SF19, TMEM141, TMEM17, TMEM255B, TMEM72, TMEM74, TP53I11, TPPP2, TRAM1L1, TRAT1, TRIM27, TRIM6, TRIT1, TRNAU1AP, TTC9C, TTLL1, TUBB6, TWF2, TXLNB, TXN2, TXNDC2, TYMP, UBE2O, UFC1, UGT1A3, UPP1, USP25, USP33, USP5, USP9X, UST, VAMP5, VCX, VDR, VIPR1, VPS26B, VPS72, WDFY3, WDR45B, WDR59, WDR6, WDR64, WIPI1, XPO5, YLPM1, ZAR1L, ZBED8, ZBTB3, ZBTB32, ZC3H12C, ZDHHC7, ZFP1, ZFP37, ZFPL1, ZG16, ZHX1, ZNF124, ZNF154, ZNF174, ZNF226, ZNF284, ZNF333, ZNF382, ZNF385D, ZNF397, ZNF436, ZNF467, ZNF536, ZNF568, ZNF736, ZNF74, ZNF768, ZNF772, ZNF789, ZNRF3, ZSWIM4
Column: 12672_2025_2395_MOESM3_ESM.xlsx-Selected_Features_Genes-Healthy_stage_II

Genes (52): BIRC2, C6, CBLN4, CDK2AP1, CEP44, CHRM1, CMBL, CNPY2, CSNK1G1, CYP21A2, CYP2A13, CYP4F22, DDX27, DLL3, FAM217A, GPN2, GPRC5D, GPX7, GRM5, GTF2I, H1-0, HSPB2, KCNQ5, KRT8, MAG, MANSC4, MAP1LC3C, MARS2, MRPL58, MYRIP, NDUFAF6, NKPD1, NMI, NUDT12, PALM2AKAP2, PHF14, PLEKHA3, PNRC2, PPIG, PTDSS1, RAB22A, RHOXF2B, RIOK2, RNASE7, ROPN1L, SLC23A2, SNUPN, SORCS1, THUMPD1, TLX2, YLPM1, ZC3H12C
Column: 12672_2025_2395_MOESM3_ESM.xlsx-Selected_Features_Genes-Unnamed_3

Genes (572): A4GNT, ABCC11, ABHD6, ACP4, ACSM5, ACTA2, ADGRA1, ADGRF4, ADGRG5, ADGRL2, ADM, ADRA2B, AGO2, AGO3, AGPAT5, AHR, ALG10, ALLC, ALX1, AMBN, AMD1, AMMECR1L, AMOT, AMTN, ANAPC5, ANKRD1, ANKRD13B, ANKRD44, ANO5, AP3D1, APEX2, AQP9, ARAP2, ARHGAP33, ARIH2, ARMCX2, ARMCX3, ARRDC3, ASTN1, ATF3, ATG2A, ATL2, ATP6V0B, ATXN1, AURKC, BATF2, BBC3, BCAT1, BEND5, BIRC2, BMI1, BOP1, BTD, BTG2, BTN2A2, BTNL8, C12orf42, C19orf25, C1orf174, C6orf132, C6orf62, C8orf34, C8orf76, CA5B, CADM1, CALHM4, CAMK2A, CAMK2N2, CAMKV, CANT1, CBY2, CCDC144A, CCDC157, CCDC158, CCDC38, CCDC85A, CCHCR1, CCND3, CCNE2, CCR1, CCT7, CD19, CD209, CD38, CD74, CD84, CD8B, CDC16, CDH19, CEACAM8, CFAP36, CHD7, CHIA, CHIT1, CHRAC1, CHRNA6, CIP2A, CKMT1A, CLDN11, CLDND2, CLEC4C, CLPTM1L, CMAS, CMPK2, CNNM1, CNST, COA1, COL21A1, COL24A1, COMMD5, COQ3, CPA5, CPN1, CPVL, CSF1R, CSF2RB, CT45A10, CTC1, CWC25, CXADR, CXorf38, CXorf65, CYB5R1, CYP4F8, DAD1, DCHS1, DCP2, DCST2, DEFA6, DEFB126, DEPDC5, DHCR24, DHCR7, DHX9, DLD, DMAC1, DMPK, DNPH1, DOCK1, DOT1L, DRICH1, DTX3L, DYNC1LI1, DYSF, E4F1, ECPAS, EDA, EDDM3A, EDN1, EEF1B2, EFR3A, EIF4EBP1, EMC9, ERMP1, ESX1, FABP1, FAHD2B, FAM135B, FAM174C, FAM180A, FAM185A, FAM20B, FAM81B, FASLG, FBXO39, FBXO9, FCAR, FCGR3A, FCHSD1, FECH, FER, FES, FGFBP1, FGGY, FHIT, FLII, FRAT1, FREM1, FXN, FYTTD1, G2E3, GAB1, GABRB2, GABRE, GABRG1, GABRQ, GAR1, GARIN1A, GASK1A, GCNT2, GCSH, GGCX, GIGYF1, GIPC1, GIT2, GJC1, GNL3L, GNLY, GOLGB1, GORASP2, GPANK1, GPATCH11, GPR22, GRIK4, GRIP1, GTF2I, GTF2IRD1, H4C9, HACD1, HAPLN2, HAUS3, HCFC1R1, HDAC11, HDAC4, HEATR5B, HECTD2, HELZ2, HFE, HHIPL1, HK2, HLA-DRB1, HSD17B3, HSD17B8, HSF2, HSPA2, HSPA5, HYDIN, HYLS1, IAH1, IDH3G, IGF2, IGSF6, IKBIP, IKZF1, IL36B, INVS, IRF3, IRF9, ISLR2, ITGA2, ITGA7, ITGB1BP1, JUNB, KARS1, KCNA2, KCNJ2, KCNJ4, KDELR2, KDM6A, KIAA0319, KIF1B, KLHDC1, KLHL29, KLK2, KRT3, KYAT3, LAPTM5, LETMD1, LGALS12, LGALS14, LHX3, LIPM, LIPN, LNP1, LONRF2, LPAR1, LPCAT1, LRCH2, LRCH3, LRP4, LTAP1, LTO1, LYSET, MAD2L2, MALSU1, MAML2, MAN1A2, MAP3K11, MAP4K5, MAS1L, MATCAP1, MC5R, MCF2L, MED20, MEPE, MFN2, MGAT5B, MICALL1, MICU1, MIGA2, MIPOL1, MKNK1, MOG, MORC1, MRPL11, MRPL34, MRPS27, MRRF, MST1, MTREX, NAALADL1, NACC1, NAF1, NAGPA, NASP, NAT10, NBPF15, NDUFAF4, NDUFAF5, NDUFB11, NECAB3, NELFCD, NELL2, NETO2, NEU1, NGB, NHERF4, NHLRC2, NINL, NIT1, NLRX1, NOAZFP, NOP9, NOTCH1, NPIPB3, NPIPB4, NR4A1, NT5DC2, NUDT4, NUP54, NXPH4, OLIG3, OMD, OPN3, OSCAR, OSR2, OTUB1, P2RX7, P2RY10, PANK3, PAQR3, PARVB, PBX4, PCDHB16, PCDHB6, PCDHGA10, PCDHGA2, PCDHGA3, PCSK1N, PDCD2, PDCD5, PDCL, PDCL2, PDS5A, PDXK, PGM2, PHF20L1, PI3, PIGO, PIK3R4, PILRA, PIP5KL1, PLCL2, PLCXD2, POLR3E, POP1, PPAN, PPARGC1A, PPFIA4, PPM1H, PPP1CA, PPP4R3A, PPP5C, PPP6R1, PRAM1, PRDX3, PREP, PRKN, PROSER1, PRRX1, PRSS27, PSD, PSG4, PSG5, PTGIS, QPCTL, QSOX1, RAB11A, RAB12, RABAC1, RBFOX1, RBM18, RBM19, RBM7, RDH10, RDH5, REG1B, RFT1, RGMA, RGPD3, RGS17, RGS4, RNF10, RNF11, RNF128, RNF212B, ROBO1, ROCK2, RPEL1, RPL36A-HNRNPH2, RPS21, RPS6KA6, RPS6KB2, RPS9, RRS1, RSPH1, RSPO1, RSPO2, RTRAF, S100B, SAMD1, SAT1, SBK1, SCAMP2, SCD5, SCN1A, SDR39U1, SEC61G, SELENOS, SEMA3G, SERPINB3, SERPINI2, SERTM1, SFRP1, SFRP4, SGSM1, SH2D3A, SHANK1, SHKBP1, SHPK, SKI, SLC12A9, SLC22A4, SLC24A2, SLC75A1, SLITRK6, SLK, SMAD5, SMARCA1, SMIM19, SMIM24, SMO, SMPD3, SPA17, SPDYE4, SPIN1, SPOUT1, SQOR, SRC, SRD5A1, SRPK2, SRSF11, SRXN1, SS18L2, SSTR1, ST8SIA2, STARD3NL, STON2, STXBP4, SUN3, SVBP, SWAP70, TACR3, TAF2, TAL1, TANC1, TASL, TBX3, TCAF1, TEFM, TENT5D, TEX11, TEX44, TFEC, TICAM1, TIGD3, TIPE1, TLCD4-RWDD3, TLL2, TLR5, TM2D3, TM6SF2, TM7SF2, TMC7, TMED6, TMEFF2, TMEM123, TMEM126B, TMEM209, TMEM216, TMEM256, TMEM266, TMEM37, TMEM41A, TMEM45B, TMEM71, TMPRSS11A, TNFAIP3, TNRC6B, TOX3, TREML4, TRIM6, TRIM72, TSHZ3, TSPAN31, TSR2, TTC17, TTC29, TTPAL, TUBB8B, TUBGCP2, UBOX5, UCN3, UEVLD, UGT1A10, UNC80, UPB1, UPF3A, URGCP-MRPS24, USF3, VAMP8, VENTX, VEZT, VPS11, VPS45, VRK2, VSNL1, VTA1, WDCP, XCL1, XK, XKR8, ZBTB47, ZC3HAV1, ZDHHC19, ZDHHC5, ZFAND2A, ZHX3, ZMYM4, ZNF180, ZNF225, ZNF32, ZNF350, ZNF423, ZNF426, ZNF467, ZNF493, ZNF534, ZNF566, ZNF579, ZNF584, ZNF600, ZNF625, ZNF639, ZNF707, ZNF710, ZNF823, ZNF827, ZNF83, ZNF831, ZNG1B, ZSCAN21
Column: 12672_2025_2395_MOESM3_ESM.xlsx-Selected_Features_Genes-Healthy_stage_III_IV

Genes (35): ADM, ADRA2B, AMOT, C8orf76, DYNC1LI1, FAM185A, FCGR3A, GNL3L, H4C9, HACD1, HAUS3, HSD17B3, HYDIN, IRF9, LYSET, MATCAP1, MTREX, NEU1, PCDHGA2, PCSK1N, PRRX1, REG1B, RNF11, RNF128, SAMD1, SCN1A, SEMA3G, SLC75A1, SQOR, TASL, TMED6, TOX3, TTC29, URGCP-MRPS24, ZNF467
Column: 12672_2025_2395_MOESM3_ESM.xlsx-Selected_Features_Genes-Unnamed_5

Genes (361): ABCA7, ABCA9, ABCC4, ABHD1, ABHD10, ABT1, ABTB3, ACAA1, ACAA2, ACAP3, ADAM18, ADAR, ADO, AIFM1, AK1, AMIGO3, ANAPC2, ANGPTL1, ANKRD27, ANO10, ANXA8L1, APTX, ARF3, ARFGAP1, ARHGEF12, ARL14EP, ARMC12, ATP2A2, ATP5F1A, B3GNT6, B4GALT1, BAHCC1, BAP1, BBS7, BCL11A, BCL2L1, BEST1, BICDL1, BLCAP, BLOC1S3, BMPR1A, BNIP2, BTD, BUD13, BYSL, C11orf98, C1orf146, CALCR, CAP1, CASP5, CATSPERQ, CBY1, CCDC144A, CD164L2, CD300C, CD79B, CD80, CD8A, CDK3, CEP162, CFAP74, CFD, CHDH, CHMP3, CHMP4A, CHST12, CLCA2, CLCN6, CLCNKA, CMKLR2, COL4A4, COTL1, COX20, CPD, CPT1A, CPT1C, CREB1, CSRNP1, CSTF1, CTNNA2, CYB5D2, CYP26A1, CYP3A5, CYP51A1, DCST1, DCUN1D5, DDIT3, DDX10, DDX20, DGKG, DISP1, DNAJC13, DOK3, DOK6, DPH2, DRICH1, DSN1, DYNLT2B, ECHDC2, EOMES, ERGIC3, ESRRB, EXD1, EXTL1, EYA2, FAAH2, FAM117B, FAM135B, FAM47E-STBD1, FANCA, FARP1, FARP2, FASTKD2, FAT1, FGF19, FN3K, FNDC11, FOXP1, FRMD4A, FZD5, GAD2, GASK1B, GAST, GATD1, GBX2, GFPT1, GFRA4, GIPC3, GLB1, GLRA3, GLRX2, GNA15, GNB3, GOLGB1, GON4L, GORASP1, GPAT2, GPBAR1, GPN3, GPR158, GPR75, GRAMD2A, GRN, GSDMA, GTF2F2, GUK1, HAUS4, HDDC3, HDLBP, HECTD4, HGSNAT, HLA-DQA1, HNRNPC, HSPA6, IDO2, IGDCC3, IKZF3, IL17RA, IL36RN, INTS11, IPO13, IRAK2, IRS4, JAKMIP3, KANSL1, KCNJ1, KCNK12, KIF25, KIF27, KITLG, KLHL6, KRT10, KSR1, LAMP5, LHFPL3, LHX6, LIN7A, LONRF2, LPAR6, LRRN2, LRRTM3, LY6E, MBD3, MBD4, MEF2C, METTL16, METTL21C, METTL25, MICU2, MIER3, MLLT11, MMADHC, MOSPD2, MPLKIP, MPV17L2, MRPL32, MRPL38, MSRA, MTHFD1, MTMR2, MX1, MYL4, MYL6B, MYORG, NAA25, NAB2, NBPF14, NCF4, NDST2, NDUFB11, NFKBIA, NOTCH4, NOTUM, NPFFR2, NPM2, NPR3, NRAP, NRG1, NRL, NSF, NT5C2, NTMT1, OSR1, OTUD5, OVOL3, PAK4, PARVB, PATL2, PCBP2, PCMT1, PDLIM1, PDXK, PGAM4, PGAP4, PGF, PHF2, PIK3C3, PIP5K1B, PIWIL4, PKNOX1, PLA2G4E, PLCG1, PLEKHA3, PLEKHM1, PNKD, POC1A, POMT2, PPFIA4, PPM1B, PPM1J, PPP1R37, PPP1R42, PPP6R2, PRMT2IP, PRMT6, PSIP1, PSTPIP1, PTGES3L-AARSD1, PYCARD, RAB19, RAB28, RAB6C, RAI1, RANBP10, RANBP17, RAP1A, RAPGEF1, RBM3, RBM46, RBP2, RNASEH2C, RO60, RPP25L, RSPH4A, RSPO1, RSPO2, S100A14, SAMD5, SDF4, SEMA4A, SERBP1, SETD1A, SH3TC1, SIPA1L3, SIRPB1, SLC2A2, SLC35D3, SLC9A1, SLCO4A1, SLFN11, SNX21, SOWAHA, SOX13, SOX21, SP140, SPAG17, SPTBN4, SRPX, SRSF10, SSUH2, STC1, STOX1, SULT2B1, SYF2, SYNPO, SYT7, TAF4, TAP1, TEX29, TFF1, TFIP11, TIFAB, TIGD1, TLK1, TMEFF2, TMEM176A, TMPRSS13, TNKS2, TOGARAM1, TOMM20L, TPM1, TRIM49, TRMO, TRMT1, TRMT61A, TRPT1, TSPAN1, TSPAN31, TTC16, TTLL1, UBALD2, UEVLD, UFL1, UGT2B17, ULK3, USO1, USP9X, USP9Y, VCP, VCPIP1, VDAC3, VKORC1L1, WDR43, WDR5B, YAP1, YWHAQ, ZBED2, ZFYVE26, ZMAT2, ZNF26, ZNF329, ZNF333, ZNF445, ZNF512B, ZNF554, ZNF625, ZNF768, ZNF771, ZNRF2, ZP1, ZYX
Column: 12672_2025_2395_MOESM3_ESM.xlsx-Selected_Features_Genes-Stage_I_Stage_II

Genes (31): ABCC4, ABT1, ACAA2, ANO10, ARMC12, BCL11A, BYSL, COL4A4, CYP26A1, CYP51A1, DPH2, DSN1, ESRRB, FAT1, HDLBP, IDO2, KCNJ1, MRPL32, NRG1, PARVB, RAB6C, RANBP17, RBP2, SOX13, SRSF10, STC1, STOX1, SULT2B1, SYT7, TIGD1, UGT2B17
Column: 12672_2025_2395_MOESM3_ESM.xlsx-Selected_Features_Genes-Unnamed_7

Genes (374): AADAC, AADACL2, AAMDC, ABCA3, ACSBG2, ACSM2A, ACTR2, ADAM10, ADAMTS2, AGBL3, AHCYL2, AIF1L, AMOT, ANKRD13D, ANO3, AP3M1, APOL1, ARHGEF28, ASAP2, ASB3, ASF1B, ASTL, ATP11A, ATP2A2, ATP5MG, ATP6V0A1, ATP6V1G1, ATP7A, AUP1, B3GNT9, B4GALT1, BABAM2, BAG1, BCL11A, BID, BLTP2, BRIP1, BST2, C11orf52, C2CD4D, C2orf69, C7, CA1, CAAP1, CABIN1, CACNA1B, CACNA2D2, CAPN14, CBR3, CCDC12, CCDC150, CCDC159, CCDC169-SOHLH2, CCDC17, CCDC175, CCDC93, CCSER1, CD59, CD79B, CDC20, CDC37L1, CDK2AP2, CDKN1A, CERS6, CES5A, CFI, CHST14, CIBAR2, CINP, CLCNKA, CLDN10, CLU, CMPK1, CNST, COL10A1, COL17A1, COL5A1, CORO7-PAM16, COX6A1, CPNE5, CRELD2, CREM, CST5, CTIF, CTNNA1, CTSG, CTSV, CTXN1, CUL3, CUL9, CUZD1, CXCR4, CYGB, DAPK2, DEFA6, DNAH2, DNM2, DNTTIP2, DPH7, DRC4, EDNRB, EGR4, EHD4, EIF2S3, ELFN2, EMID1, EMILIN2, EPC2, EPO, ERAP1, ERCC8, ERP27, ETFA, EXOSC1, FAIM, FAM120AOS, FAM124B, FAM156A, FAM3B, FANCE, FBXO33, FCER1G, FCGR2B, FCGR3B, FCHSD2, FCRL1, FKBP1C, FLYWCH2, FOXD1, FOXJ1, FTCD, FUNDC1, FXYD1, GALNT8, GARIN1A, GBP3, GGN, GPR141, GPR160, GPR161, GPR63, GPR85, GTF2H2, H2AC6, HEXIM1, HMGXB3, HOXB2, HSD17B1, HUS1, IDH2, IFT46, IGF2BP1, IL32, IL34, IL5RA, ING3, INPP5F, INTS15, IQCK, ISL1, ITCH, JOSD1, KBTBD4, KCNK13, KDM4A, KIAA0513, KIF1C, KLF11, KPNA2, KPNA3, KPNA4, LEO1, LGR6, LRRC38, LRRC52, LRRC63, LRRN3, MAB21L2, MAGEC2, MAK16, MAMDC4, MAN1A1, MAP1B, MARCKSL1, MATK, MB, MCFD2, MED11, MED17, MFN1, MIX23, MMP20, MMP27, MNDA, MOSPD1, MPZL1, MPZL2, MRO, MRPS10, MSR1, MSTO1, MUC7, MYH10, MYLIP, NAT1, NBPF3, NEK1, NELFE, NEMP1, NEMP2, NFKBIL1, NHP2, NKAIN2, NKRF, NKX2-8, NOAZFP, NRDE2, NRIP3, NRP2, NTN1, NUDT13, NUP153, NUP88, OR1N2, OSM, PALM2AKAP2, PALMD, PARP9, PARVB, PAXIP1, PCDHGB7, PDE1C, PDK1, PGP, PHACTR1, PIGT, PLAC8L1, PLEKHF1, POC1B-GALNT4, POLR2J3, PPIAL4H, PPIG, PPIH, PPM1M, PPP1R26, PPP1R3A, PPP2R5E, PRDM7, PRDX6, PRICKLE4, PRKAA1, PRKAR1B, PROZ, PRRX1, PRSS48, PRSS50, PTH1R, PTN, PTP4A3, RABGAP1L, RASSF9, RELL1, RFWD3, RGL2, RING1, RNF39, RNMT, RO60, RPL23A, RPL26L1, RPL29, RPN1, RPS26, RPS27, RPS6KA2, RPS6KA6, RRAS2, S100A13, SAMD5, SAXO5, SEC22B, SECTM1, SERTAD2, SESTD1, SH2D3A, SH3BP5L, SIAH2, SIGLEC11, SIRPB1, SLC14A1, SLC16A2, SLC1A3, SLC22A11, SLC23A2, SLC25A18, SLC25A40, SLC30A4, SLC35F5, SLC35G5, SLC68A1, SLC7A14, SLF1, SLITRK4, SMAD7, SMIM29, SMPD3, SNAPC3, SNAPC4, SPATA12, SREBF1, SRGAP2B, SS18L1, SSUH2, ST3GAL1, STK36, STRAP, SULF2, SULT1A1, SULT1E1, SYT4, TBX6, TBXAS1, TEPSIN, TFPI, THBS2, TLX1, TLX2, TMED8, TMEM131L, TMEM185B, TMEM33, TMEM43, TMEM54, TNFRSF9, TRAM1L1, TRIM48, TRMT10C, TSHZ1, TSLIG1, TSPAN11, TSPAN6, TSTD2, TTC31, UBE2D1, UBE2Q1, UPB1, URM1, USP34, USP8, UTF1, UTRN, VILL, VSIG10, VSIG10L, WBP2, WFDC6, WWOX, XAGE1B, XIRP2, ZC3H12B, ZC3H7A, ZFYVE16, ZMYND8, ZNF273, ZNF286A, ZNF404, ZNF503, ZNF521, ZNF586, ZNF780B, ZNF844, ZNFX1, ZSCAN20, ZSWIM6
Column: 12672_2025_2395_MOESM3_ESM.xlsx-Selected_Features_Genes-Stage_II_StageIII_IV

Genes (40): AAMDC, ACSM2A, ASF1B, CCDC159, CD59, CLU, CPNE5, CTNNA1, CUL3, CXCR4, GPR85, HOXB2, IFT46, KLF11, KPNA2, KPNA3, LGR6, MAB21L2, MAP1B, MB, NEK1, NEMP1, NRP2, NTN1, PDE1C, PTN, PTP4A3, RO60, RRAS2, SIRPB1, SLC16A2, SULF2, SULT1A1, TFPI, TSTD2, UBE2Q1, UPB1, USP8, UTRN, WBP2
Column: 12672_2025_2395_MOESM3_ESM.xlsx-Selected_Features_Genes-Unnamed_9

Genes (340): A3GALT2, ABCA9, ABCB8, ABCC1, ADCYAP1R1, ADGRF5, ADGRG1, ADM, AHSP, AIMP1, ALYREF, AMER3, AMIGO2, ANKDD1B, ANKRD12, ANKRD34C, ANXA11, ANXA2, ANXA9, APOL2, APOL3, ARL10, ARMC12, ARMC8, ARSG, ASB3, ATG5, ATP5PD, ATRX, B3GNT8, BIRC3, BMPER, BOLA2B, BTK, C12orf43, C19orf38, C3orf70, C7orf57, CACNG6, CALB2, CANT1, CBX1, CCDC142, CCDC166, CCDC17, CCDC175, CCL18, CD177, CD5L, CDC37L1, CDIN1, CDK6, CDK7, CLDN10, CLPP, CNFN, CNTNAP3B, COL4A6, COMP, COPA, CSDC2, CTNNA3, CTTN, CYB5R2, CYP27B1, DAO, DCAF8L1, DDAH1, DENND6B, DES, DHFR2, DIO3, DLG1, DNAAF4, DNAH6, DNAJC21, DOCK3, DPH3, DPM2, DYNLT2, EAPP, EBF1, EGLN3, EIF2B3, EIF2S1, ELK3, ELOVL1, EMC9, EPS15, ERG28, EXD2, EZHIP, FAAH, FAM120C, FBXO40, FCRL2, FDPS, FRMPD2, FRS3, FUCA2, FXYD4, GABBR1, GADD45G, GARIN2, GATD3, GET3, GKN1, GLA, GLIS2, GLRX, GLYATL1, GNAI1, GNPTAB, GPBP1, GSPT2, H2AC8, H2BC5, H3C13, H4C13, HACD4, HAUS4, HHIPL1, HSFX1, HSPB3, HTR6, HYDIN, IFI27, IL11RA, IQGAP1, ISCA1, ITGA5, ITGA9, ITPRIPL2, JAZF1, JMJD7-PLA2G4B, KAZALD1, KCNC3, KCNIP3, KCNS2, KIF26B, KIRREL1, KIT, KLHDC7A, KLHL22, KRT38, KRT75, LBX1, LCNL1, LMBR1, LRIF1, LRRC56, LRRC8B, LRWD1, LYPD2, LYRM9, MAP3K7CL, MBOAT7, MCAT, MCOLN1, MDM4, MED12L, MEGF11, MEIS2, METTL1, MGME1, MICOS10, MIEF1, MLKL, MMP15, MMP20, MMS22L, MN1, MRM3, MRPL34, MTCP1, MTFR1L, MTMR12, MTMR3, MYH10, MYO3B, NCAPG2, NEFL, NFATC3, NFE2L3, NKAIN2, NMNAT3, NOL8, NONO, NOXA1, NR0B2, NSD2, NSG1, NT5DC1, NTF3, NTN3, NUDT14, NXF1, NXNL2, OAS3, ORC5, PADI6, PAK1, PAK2, PARP4, PAWR, PCDHA11, PCDHA3, PCDHGA6, PCP4L1, PDZD7, PFAS, PGAP2, PGR, PHLDB2, PIGC, PIK3R1, PKMYT1, PLA2G10, PLCE1, PLEKHG1, PLK5, POLR1B, POM121, POPDC1, PPIL1, PRDM15, PRRG4, PRSS23, PRSS33, PRTFDC1, PTGFRN, RAI2, RARG, RASGEF1B, RBM18, RDX, REDIC1, REPIN1, RERGL, RESF1, RHOBTB2, RIGI, RNASEH2C, RNASET2, RNF113B, RNF166, RPF2, RPL17, RWDD2A, S100A8, S100A9, SCARA5, SEMA6C, SERPINA6, SF3B1, SFPQ, SFRP4, SLC15A4, SLC16A14, SLC22A14, SLC25A28, SLC27A3, SLC35G5, SLC37A3, SLC46A3, SLC5A5, SLC6A4, SLC7A10, SLC8A2, SLK, SNCB, SNX33, SNX8, SPICE1, SPINK13, SPRN, SPTLC2, SREBF2, SSH3, SSNA1, ST8SIA4, SYT12, SYT8, TADA1, TAS2R38, TBCD, TDRD7, TFAP2B, TFRC, TIMM50, TLCD3B, TLR1, TMEM31, TMEM71, TMIGD3, TNFRSF13C, TNFRSF1A, TOR2A, TRAPPC8, TREH, TRIM33, TRIO, TRIR, TSPY1, TSR1, TTC28, UBAP2, UBE2B, USE1, USP11, USP20, USP5, USP8, VPS13D, WASF3, WDR49, XRN1, YME1L1, YPEL2, YWHAG, ZBED11, ZC3H12D, ZCCHC4, ZDHHC14, ZDHHC20, ZNF169, ZNF239, ZNF275, ZNF33A, ZNF397, ZNF407, ZNF48, ZNF532, ZNF543, ZNF621, ZNF668, ZNF99, ZSCAN1, ZSCAN32, ZSCAN5B
Column: 12672_2025_2395_MOESM3_ESM.xlsx-Selected_Features_Genes-Stage_I_Stage_III_IV

Genes (58): ADM, AHSP, ANKRD12, ANXA2, ATP5PD, BMPER, CCDC17, CDC37L1, CDK6, COL4A6, COMP, DDAH1, DNAH6, ELOVL1, FAAH, FBXO40, FRMPD2, FRS3, FUCA2, GADD45G, GLIS2, GNAI1, GPBP1, HAUS4, IL11RA, ITGA5, ITGA9, KIT, KLHDC7A, KLHL22, LRRC8B, MLKL, MYH10, OAS3, PHLDB2, PLA2G10, PRSS33, PTGFRN, RAI2, RDX, REDIC1, RNASEH2C, RNF166, S100A8, S100A9, SEMA6C, SFPQ, SFRP4, SNX8, ST8SIA4, TADA1, TDRD7, TFRC, TNFRSF13C, YWHAG, ZCCHC4, ZNF239, ZSCAN1
Column: 12672_2025_2395_MOESM3_ESM.xlsx-Selected_Features_Genes-Unnamed_11

Genes (9): ABCC4, BCL11A, CYP51A1, HDLBP, PARVB, SOX13, STC1, STOX1, SULT2B1
Column: 12672_2025_2395_MOESM5_ESM.xlsx-Table1-Unnamed_0; 12672_2025_2395_MOESM5_ESM.xlsx-Table1-gene_name

Genes (25): ADM, ANXA2, BMPER, CDK6, COL4A6, COMP, DDAH1, FAAH, GADD45G, ITGA5, ITGA9, KIT, KLHL22, MLKL, OAS3, PHLDB2, PLA2G10, RDX, S100A8, S100A9, SEMA6C, SFRP4, TFRC, TNFRSF13C, YWHAG
Column: 12672_2025_2395_MOESM5_ESM.xlsx-Table2-Unnamed_0; 12672_2025_2395_MOESM5_ESM.xlsx-Table2-gene_name

Genes (9): CD59, CLU, CPNE5, CXCR4, MAP1B, NTN1, PTN, RRAS2, TFPI
Column: 12672_2025_2395_MOESM5_ESM.xlsx-Table3-Unnamed_0; 12672_2025_2395_MOESM5_ESM.xlsx-Table3-gene_name

Paper: PMC12040789
